Paper: PMC5410061 (part 9 of 13)
Gene lists read by software from the paper's tables and supplementary files (Rummagene). Names were converted to human gene symbols, whatever the organism studied; row order is not kept.

Column: 12864_2017_3719_MOESM9_ESM.xls-Book5_Specific_genes_RC_vs_LD-Unnamed_5
Caption: (BSMGs). Between WB and LD, 2,155 and 1,843 specific peaks were found, representing 2,846 (1,452/1,3**9**)  data 7. Different peaks related methylated genes among three breeds. (XLS 1836 kb)
Genes (635): MAK16 PPIP5K1 HNRNPF KCNC1 ANKS3 CAPN5 HR PNPLA3 KDR SLC1A5 MED13L MAGIX BOK SOCS2 TAF4 THTPA NARS2 TMEM53 LGI4 MX1 CSGALNACT2 COL4A2 EEF2K CREB3 ZNF445 ZNF410 KCNA5 ZNF512 GSE1 CMPK2 HDDC3 EXOC7 MCAM SPSB4 LMTK2 TENM3 PIAS3 CUL4A FBRSL1 MGME1 TRPC4AP SYNJ2BP STOML1 DPP8 COQ8A TEX2 COL5A3 EMC6 CHST13 RAE1 FKBP5 NUDT14 USP6NL TTC31 TMED1 GBF1 TMEM205 GPT MLX CES1 LYST ARHGEF2 LRCH3 KCNE3 LIPE ELOVL5 STARD3 PELI3 HYCC2 MRAS MRPS33 LRRC20 BTG1 SFRP1 TMEM63A PTGIS CLDN12 PSEN2 GNL2 SCN2A CTNS PSME3 PRICKLE3 IGFN1 BTBD2 FKBP8 RORA POLR2M ALDOC ARRB1 HOXD8 RILPL2 LRRC8B TOMM40L OGFOD1 GALNT11 HK1 SH2B1 ALPK2 KCNK5 DHCR7 TRIL KANSL1 ZNF322 CD34 EFEMP2 COL8A2 CACNA1S IKZF2 CUL9 VPS28 TANC2 PLIN1 MAPRE3 CAMKK1 MPEG1 DDOST RPS6KC1 FBXL7 FAM78A SHOX2 HMOX1 MAPK4 SLC16A1 PPM1L DACT3 TSPO CTDSP2 LDLRAP1 KLHL21 PPP1R13B NR4A2 ATG13 TWIST2 NELFA ZNF618 HOXD3 IRAG1 HSPA12A SLC16A3 SIX1 TCEANC NCSTN RNF157 ZBED5 EMC8 UBIAD1 DUSP7 RUNX1 VPS51 MARK1 FAM180B HOMEZ ZNF329 PCYOX1L DIAPH1 VASH2 CNKSR1 FAM217B SNTA1 CLIP4 PRR5L PGGT1B EPDR1 FUNDC2 OGFOD3 RAB3D DDX47 UBQLN4 PUF60 LSS ARFIP2 GALNT16 MRFAP1 FBXL20 PANX2 EXOSC1 PHACTR2 NR2F2 DDX55 TTLL1 GORASP2 SNUPN EGLN3 MCFD2 SPRY4 KCTD2 C10orf71 CTCF NRP2 BCAM PDE6D ILF2 AOC3 COL5A2 CAVIN4 STX11 ZBTB48 ARHGEF15 BCDIN3D ACE2 ISCA1 VEGFB FCHSD2 THAP1 ZNF275 TATDN3 MAP6 POLR1C SDC3 PIP4K2A MFSD6 FAM43B SETD7 H1-10 ZNF672 USP54 IZUMO4 TXN2 ITFG2 CSGALNACT1 RASD1 CCSER2 SGCA IKBKG MEF2D ITPRIP FRMD6 TOPORS ITPKB HEATR1 TTYH2 FAM20A VIPR2 ZFP36L1 PAN3 BCL7C RNF217 VGLL3 CCSAP POMGNT1 SOX11 ZNF710 PPFIBP1 PRXL2B PHLDB1 RIT1 WFIKKN2 CISD3 CCDC86 FPGS GSTZ1 LRRC14 CALCRL EFHD2 RAMAC TKT POLH FAM171A2 ARAP1 B3GALNT1 PABPN1 KDM8 SETMAR NEURL2 PAMR1 ADPRHL1 BGN POU2AF3 PSMG3 SEMA6D KCNS3 GZF1 SFRP5 ST8SIA2 METAP1 PPARG CTF1 MYO10 ZKSCAN1 STRIP2 PDE4A CYP2U1 RIC3 SPI1 PLEKHA8 NRARP RDH16 RDX CFD ZDHHC8 SYNPO2L SNTB2 ATG14 MXRA8 LBX1 PSMD4 LENG1 IFIT2 DEGS1 ARMC6 CIRSR ARHGDIB PRADC1 CHST1 TWIST1 PM20D1 MLH1 SBK1 FGF13 AZGP1 ATRN THPO PRRG1 MGLL NR1H2 BUD13 LAMTOR2 PRKCE DUSP4 TGFB1 KCTD20 TMEM129 NKAIN1 STEAP3 GPS2 DIP2B GET4 MED28 CA14 BRPF1 SMAD7 CLPP COX6A2 COL14A1 RASGRP3 USP2 CARHSP1 LRATD2 RDH5 S1PR2 CLPTM1 ACSS2 RAB11FIP4 KCNK13 AGT C1QTNF7 WDR82 MRM1 AFF4 HOXA3 GAPVD1 RARRES2 KDM2A COLGALT2 DYNC2I2 ABHD2 POSTN C1orf115 MLXIPL ATE1 RBM17 BCORL1 RGS14 EIF3A AGTR1 RAP2C IGSF3 KY ZNF134 PROSER1 SOBP NAGLU SLC15A4 ZBTB9 TNS3 ARHGEF11 YIPF5 SMAD1 NHERF2 JAM3 GALNT10 XPC MED27 RCOR1 LMF1 YEATS2 GMPR AQP7 KLHL15 ID1 NFKBIB ELAC1 CTSH TALDO1 HCFC1R1 DECR2 LRRC42 GPA33 PRICKLE2 SETBP1 SPAG7 HOXA6 SLU7 SH3PXD2B AGO4 TIGAR INO80 WRAP73 CD248 PRRT2 EXOC4 HDIP1 OXTR NIP7 AIMP2 MAN2A2 IGFBP6 RAB29 TTC33 RBM22 VPS11 SPOPL ACBD4 CIB2 KIAA0040 CHRNB1 EGR2 ZBTB11 MRC2 SLC25A36 NT5C1A PECAM1 B4GALT3 DCBLD1 AP5Z1 GAS6 HADHA PNMT BEST3 HSF4 ARPC5L PODN PKD2 PKIG SC5D TTC36 CCNK SLC2A4 TXLNB CRKL ADCY3 FN3KRP FAM78B ATF6B CIART DZIP1L DSE FJX1 DHX36 TMEM117 IL6ST CEP19 HOMER2 WDTC1 IL17D PARP6 GGCX FAM180A DNM2 DDRGK1 TRMT2A GLCE CD151 LRRC24 CPED1 FBXO32 FEM1A CD82 DRAP1 EVA1C PDF AGPAT1 HOGA1 FAM89A PLD2 GRIPAP1 MTMR3 RALY OGDH SCLY RFX7 SLC25A25 AP4B1 AIDA KCTD6 ST3GAL1 PARP3 RCSD1 P3H4 MBP AFAP1L1 PRPSAP1 BBLN HES2 BIRC6 HLCS PAPOLB GRIP2 VHL PAG1 TMEM143 TST ALDH16A1 MSMO1 PTPN21 BSCL2 CLP1 TNFRSF1B PRPF18 CRTC2 MSC STC2 NEDD4L S100B TRARG1 RFLNA IAH1 GLT8D2 YWHAG RBM38 GDPGP1 ICOSLG CLMB PDE7B CBARP PRKCQ MAVS PHF12 KCNH2 SLC38A12 PCNX1 NME2 PTRH2 RPRD1B PPP2R1A MGMT B4GALNT1 VASN TASOR2 PRDM4 RASL11B SUMO3 MEF2C G6PD IL13RA1 RIC8A EMILIN3 LMAN2L HSPB7 IFFO1 CHST7 ANKRD2 FAM110B CHTOP HINT2 PYCR1 ZNHIT3 HGSNAT NRBF2 FRMD8 LARP4 SAR1A ZDHHC5 ME3 CACNB3 SLC7A8 PER1 SLC39A14 EDF1 NFATC2 PTMA ANKRD49 CZIB RAMP1 RHBDF2 OPRD1 MEOX1 PRR16 CYB5R3 SENP6 EIF6 LAYN PRCC GAREM2 DYNLL1 ACADS FLRT2 CALML6 TCEAL8 SMTNL2 YIF1B IVD MYLK2 ADCY5 RPL13 ECSIT KIAA0513 TIMM50 SBF1 HES1 PLIN5 PPP1R3B TUSC1 PAFAH1B2 SPTB SLC22A5 RPN1 SH2D3C FGF18 TICAM2 PLAUR ZNF653 GCK MEF2A ZNF641 PHPT1 WDR6 RGL1 RCAN1 SLC9A5 NOVA2 TPCN2 BRD2 KAT6B

Column: 12864_2017_3719_MOESM9_ESM.xls-Book5_Specific_genes_RC_vs_LD-Unnamed_6
Caption: (BSMGs). Between WB and LD, 2,155 and 1,843 specific peaks were found, representing 2,846 (1,452/1,3**9**)  data 7. Different peaks related methylated genes among three breeds. (XLS 1836 kb)
Genes (1436): GAL3ST4 HCFC1 IL13RA1 DNM2 STIM1 CACNB3 ITSN2 PPAN POMGNT1 VPS28 PROSER1 LMAN2L ALDH16A1 ECHS1 SNTB2 PSMC1 SETD7 WDR6 PLEKHM1 CLP1 AIP DEAF1 PREB SCLY CMPK2 WAC SCARA5 MAGI3 CARD10 VHL NRARP BLZF1 SENP6 PTMA SLC25A25 PPP1R16A HGSNAT THOC2 SNUPN ID1 NOSIP EIF4G1 SH3GLB2 AGT RADIL SLC35F5 CPED1 PPFIBP1 FIBP BLOC1S1 COL14A1 TINAGL1 SH3BP5L SMTN TRIM4 STOML1 TBCD TMEM117 NME2 TXN2 TTC28 POLR1A RGS14 RASL11B HYCC2 DYNC2I2 GCHFR PHPT1 OBSL1 IGFBP6 EMILIN3 ARVCF ODAD4 CLDN12 KCTD2 RCN2 ATN1 DDX17 SNAP29 FXR2 NDUFA10 PLD2 SNAPIN ATXN7 FAM193A RAB3GAP1 EFHD2 ATG14 CRTC2 PVR SLC16A3 PHLDB1 LAMC1 PNPLA2 AXIN2 FBRSL1 DEK MFSD6 TRIM7 ETFB CBARP CHTOP SUMO3 PCNX1 TPCN2 TSPO MAP1S MRPL17 RIN3 BGN SMIM5 TUBGCP6 ABLIM2 PARP3 MAN1A1 COPS9 RUNX1 TKT TACC3 GASK1A ECHDC3 NCOA3 CCSAP THRA MLXIPL RDH16 MKRN1 PM20D1 FRMD6 VKORC1L1 KLHL15 KIAA0232 ZNF366 LRRC24 RNF217 DOHH SHOC2 FUNDC2 KIAA1143 THY1 ICOSLG STK25 RCOR1 PAFAH1B2 SH3BP2 TEFM GMPR HINFP SLC25A20 HDLBP RPL31 IGFN1 ZFAND2B SHOX2 USP54 MECP2 ZBTB17 PSMA7 ACADS THAP1 AGO4 GATAD2A LRATD2 MTRFR NUB1 ZNF653 BRMS1L NUDCD2 S100B G6PD CD82 ZNF410 EWSR1 CA3 ADGRG1 CORO6 PRDM4 SLC7A8 EXOC7 ATF5 VPS18 ANXA2R BNIP3 PLEKHH3 RIOK2 IKZF2 NCOR1 ECI1 SAP30BP TALDO1 UBIAD1 PDE7B SEMA4D EFS MXRA8 TTC33 UTP18 ANKRD24 MRAS IGSF3 ZNF274 STRIP2 POLE3 MBD3 PGRMC1 ARFIP2 PSMG3 STEAP3 SDR16C5 WIPI2 MCFD2 RUFY1 ACTC1 ARGLU1 NDUFB8 BRPF1 MGMT DZIP1L MDC1 ATG16L1 PHRF1 XPC TRMT2A ASB1 BOK PCYOX1L RBM45 MYLK2 TOX4 DPP8 GPC1 SETD5 TASOR2 ST3GAL1 TMEM143 KY COL6A3 TNFRSF17 UBN2 SOX17 ZNF134 EID1 SF3A3 KIF7 BCKDHB SIK3 RIPOR1 EMC8 NUCB1 LENG1 SDC3 COL6A1 EDNRB DIAPH1 PKD1 PAG1 ARID5B SPRY4 DHRS3 GTF3C1 HES1 EP300 MSC CIAO3 RRP1B NEURL2 CSRP1 SETBP1 ZBTB4 UCP3 TICAM2 MRFAP1 SIAH2 FCHSD2 ARHGDIB UBE2O NEDD4L LIPE LMOD2 COQ8A NFKBIB B4GALT3 SPTAN1 CENPV ZFHX3 DHX9 MTCL2 NOTCH4 MDH2 CUL9 TNIP1 RCN3 ATP1B4 RCAN1 PRCC TSR3 UBXN6 RRP12 ELK1 SYPL2 EFEMP1 PKIG GPT NSD1 TUBB2B TMEM129 KIAA0513 SLC1A5 PTX3 SRF ADCY3 SMCR8 ZNF608 IVD H1-10 FTSJ3 SIX1 MED9 DENND5A CHMP6 TBX18 LAMTOR1 PITX3 ACTR2 DDX55 IRX3 SLC15A4 DCTN3 ADPRHL1 FKBP8 ZDHHC5 ATG13 DCHS1 MAU2 MLLT1 CHST1 EPAS1 POLR1C RIMKLA PODN POLR2M CDH15 NFATC1 PARP8 ZBED5 KIZ TENT5A LPAR1 ANP32B SPI1 IKBIP DDX59 FIBIN PUF60 KAT8 NAA60 ACOT6 S1PR2 PPP1CC RYR1 ANPEP FAM180B MUS81 HEATR1 RUSC1 NELFA CCN2 RFLNA FEM1B TCF15 PLA2G12A WASHC1 PALLD PHACTR2 DCTPP1 NFE2L3 RAB11FIP4 MYO18B JPH1 ATG9A EPHA2 SAE1 FOXK2 CHD9 MEF2D SMARCA2 CAVIN4 EIPR1 GLMP AMOTL1 PRXL2B YKT6 PCOLCE MXRA5 RIC8A PLIN5 ISCA1 BTG1 WDR82 CNOT12 NPEPL1 NR4A2 IZUMO4 ZNF428 TRIM47 C19orf53 DGAT1 EDF1 PGD ULK2 BRD2 ARHGAP25 ZFTA PLXND1 BEST3 OGFOD1 FAM20A NFYC MID2 SGCA USP20 C1orf50 MAP4K4 LINS1 COLGALT2 MAP6 LOX ULK1 SRSF1 ACSS2 FOLR2 ZIC4 RAP2C MAGIX HLCS TNS1 MACROH2A1 ALKBH7 RASIP1 SCN4A ELL2 C2CD3 UBOX5 SYNRG FAM89A VIPR2 RAB3D PPP1R9B TOR1B ALPK2 LDLR LRRC20 IL6ST CIPC TBC1D9B BCL7C DDX47 SLCO3A1 VASH2 AFAP1L1 TRAFD1 RARRES2 PALB2 RAPGEF1 SH2D3C FRMD8 TARBP1 LDLRAP1 ZNF672 ARAP1 GZF1 NASP FLNC STARD3 MAVS COX6A2 GNL2 RASD1 TRAPPC2L ZBTB48 NIPBL SPAG7 PYCR1 ECM1 LAS1L UNC45B BCORL1 APBB2 PIM3 DDOST TIGAR ACLY RTP3 ROBO4 BCLAF3 LTBR SMC1A IMPA2 ZCCHC3 TGFB3 TNFAIP3 FANCE NHERF2 TPR PCF11 TRIM66 TST RPRD1B PTTG1IP HOMER2 BACH2 PRICKLE3 CIZ1 HTATIP2 RAD54L2 DDX46 GAS6 OXTR PPP1R1B GALNT11 ITPKB SMAD1 B3GNT3 SLC4A1AP EIF3A SPOPL FASN SMTNL2 BAHCC1 HOXA3 FAM171A2 PPP4R3A PARP10 FJX1 CSGALNACT2 LRCH3 TNPO3 COL4A1 YEATS2 WDTC1 INO80 SRP68 RAD23B EIF4E2 NUDC RAMP1 COIL SCN2A PRR5L MGAT3 RASSF8 PAMR1 NOP14 KLB MTMR3 EIF4E VGLL4 LSS ELOVL5 HOXD8 HDIP1 FBXO31 CASZ1 PEBP4 SLC9A5 BSDC1 FAS EPDR1 NRP1 TTLL1 ART5 FBL NAGLU RPN1 NIP7 MRPS9 ACBD6 CD63 PPP1R12A MAP2K2 MED8 S100A16 FHOD3 HYCC1 CHST7 TCEAL2 IGF2R PDE6D ZEB2 THPO PRPF31 PPP1R10 EXOC4 NR1H2 APOL6 ADAMTS8 RBFOX1 FARSA CLTC PGGT1B CLPTM1 MOB3A KLHDC2 SLC25A36 DOT1L AMOT FAAP100 THTPA NRDE2 ARHGAP27 CDK16 DMPK B3GAT3 OAF AGAP3 CLCN1 PRICKLE2 ABL1 RAPH1 NRDC TIMM21 BRD4 ARHGEF11 STK10 KLHL28 ARHGEF10L HUWE1 HDAC5 LRRC14 CACNA1S MICAL3 HADHA ATRN MTMR4 MRC2 CIART AVPI1 TUBB4B JMJD6 HIVEP1 CNTFR NUDT14 LYSMD4 MAPK4 VCAN TP53BP2 PRRC2A TCEAL8 ZNF423 RIT1 B4GALNT1 TMED5 MX1 TSG101 ENTREP1 POLR2F RNF157 DARS1 EXOSC1 THOP1 KCNK5 VPS37B LETM1 KDM8 ANKRD39 SETMAR HR ZNF598 MRPS33 PABPN1 AP4B1 DIP2B SLC2A12 SYNJ2BP GIGYF2 ZNF263 INPPL1 TEX2 LRRC42 PSMD13 ZNF282 TATDN3 AEBP1 DYNLL2 TTC31 CEACAM16 TMEM205 YAP1 CAMTA2 AZGP1 ATF6B STC2 MGLL PRKAG3 MFGE8 KCTD6 RSL1D1 BTF3 RBM25 NCOA6 SHARPIN BAP1 SELENOO PIAS3 EGR2 PSME3 YIF1B PPM1L GALNT2 PSMG1 RICTOR NDUFA8 ZNF512 AGPAT1 HYOU1 FAM78A LTA4H NCSTN CDC37 TMEM63A PDCD6IP MARK1 DUSP4 MTDH TBC1D20 FAT1 POLR3D IRAG1 CAMLG MAP1LC3B PRPSAP1 AIFM1 PRRG1 ZNF671 NPTN MAPKAPK2 FAM78B LGI4 NT5C1A SFRP1 ARMC6 BCAM WBP2 PPP1R3B C1orf115 WDR55 CNKSR1 ANKZF1 LAYN RPL13 DHCR7 ATP5F1D HSPA12A PKD2 RAE1 WRAP73 NOLC1 FN3K LENG8 ILF2 PIM1 PNMT TBC1D14 KDM2A RAB29 SHROOM1 EIF6 SH3BP5 LARP4B TWIST1 TUSC1 NYAP1 BUD13 DBN1 PLIN4 CLPP TNS3 SMAD7 PLEKHM2 ZBTB11 HOXD3 GGCX THBS1 SOCS2 HYAL1 MACROD1 MEOX2 PRKCQ GOLIM4 LRRC8B FNTB VGLL3 BBLN SH2B1 CNOT3 PTOV1 NQO1 MRPS25 IFFO1 CNN3 TOMM22 ACE2 PARP6 CRLS1 KCNS3 ESS2 ARIH2 GET4 ZNF384 ITIH3 YWHAG GNAS RDX NALF2 GRIP2 UBAP2 CREBRF ATE1 TFIP11 LYSMD2 SC5D ZNF385A PNPLA3 CLN5 AOC3 NDUFS3 RUSC2 CUL4A NOS1 FNDC1 BAG3 PELI3 RABAC1 CDADC1 RBM17 VPS51 MMP15 ZNF710 DENND4B ALDOC VPS9D1 GAREM1 ZCCHC9 CFD CIITA LITAF ATPAF2 DSE ME3 TIMM8A ZC3H11A TSLIG3C VEGFB AFF4 PPARG ACSM5 GARIN5A TAMALIN FGF18 RAMAC GGNBP2 EVA1C COMMD4 PICK1 CALCOCO1 RBM20 SCAF4 METAP1 PLIN1 MLH1 PRMT1 NRP2 SF1 MXD4 CHD3 CTSH KCNE3 PSMD6 ZNF436 BAZ2A DRAP1 GALNT15 DAB2IP PLXNA3 NUMA1 PLEKHG5 TMCC2 TTYH2 SNX19 LDB3 AP5Z1 PPRC1 HDGF HK1 KLHL21 ASB2 RABL6 ZNFX1 SLC60A2 SBK1 CD248 LAMTOR2 ACTN1 RFX5 KIAA0408 ZNF668 GCLM SYTL2 NTN4 ANKRD49 ACTN4 AP5B1 EZR SLK PPP1R3F DDX28 HSF4 RETSAT SUN2 PPARD CLIP4 TRIP12 MYH9 GATAD2B POLH MED13L RBP4 RNF128 ARHGEF2 RBM33 RNF11 GPRC5B EMC6 FEM1A MAK16 HCFC1R1 FOLR1 HINT2 GRB2 IGF1R CLMB PPP1R13B SFRP5 FKBP5 RAB11A SAFB UROD BRD7 SLC25A1 RCSD1 RBM39 SAP18 CTNNA1 ASB10 CISD3 CES1 USP19 TRPC4AP HMOX2 NUDCD3 ZDHHC8 PDAP1 TSHZ2 CRAMP1 YIPF5 TAOK3 SLC16A1 SPSB4 MYO10 LYST OSBP MED12 DEGS1 SEC63 LZTS2 GPS2 SLC39A14 MTFMT C19orf47 MGME1 PET100 RBM23 MMP2 TMED9 PPP4R3B LURAP1 RASGRP3 PLAUR MESD SNRPD2 EGFL7 CANX BIN1 KMT2D RHOC MAST2 GAB2 ZNF511 CIB2 TBC1D17 FUNDC1 OGDH PYGL ARL1 POU2AF3 ECSIT RALY SRPK1 RGL1 EHD2 BSCL2 TGFB1 FZD7 LRP11 DCBLD1 ZFP36L1 CHMP1A SPTB PTGFRN WDR45 DDRGK1 ANGPTL4 DHX36 DECR2 RBM22 LARP1 KCNH2 NOP53 CTCF RERG PALS1 HOXD9 PPP1R12B COL5A1 RAB1B MIB1 HMOX1 SFRP2 PRADC1 CEBPZ DPCD RGCC TYSND1 SNTA1 ABHD2 TFEB SLC2A4 PCYOX1 MBP PTPN21 LYSMD1 EFNB2 PLAAT3 AHI1 FYCO1 ZEB1 ARRB1 ELANE CSGALNACT1 NUAK1 OPRD1 POU6F1 KIF1B RAI14 PRUNE2 GSTZ1 GAPVD1 SRPK2 CCDC86 TNC ART1 AKT1S1 MTHFSD MAX NFATC2 MIER2 EGLN3 LMCD1 TASOR IQSEC1 AMZ1 VPS11 TTC36 KCTD20 DGKZ CCDC9B TNFRSF1B JAM3 NARF TRMO AIDA HSF2BP DNAJC28 HOGA1 CTSZ CSNK1E AUP1 KCNC1 MED27 LUC7L3 RDH5 GUCD1 MAP3K11 ADNP2 MED28 RRBP1 TAOK2 PER1 WDR13 PDCL3 FBXL7 MAPRE3 MOGAT2 ZCCHC24 DCTN1 AKT2 REXO4 CALCRL ZNRF3 RILPL1 PHF2 FAM180A TIPARP TWIST2 CD34 TRARG1 SLU7 INF2 MRTFA IAH1 POLR3GL ZNF618 COL5A3 PRPF18 HDDC3 ZNF652 PIK3C2B APLP2 HJV SNX27 TBCB GDI1 PHF23 HNRNPF ZNF697 TMEM53 TINF2 TCAF1 PHF12 BCCIP DDR2 USP2 STX11 CCPG1 C10orf71 EIF5B EAF1 PPARGC1B LUC7L BAG6 GCK DCAF1 METAP2 KCNK13 SWAP70 ZSWIM8 TADA2B CDC50B FUCA1 CTR9 SYNPO2L AK1 NELFCD TRIM72 PDF TMEM214 FPGS ZNF641 ARL6IP4 ENAH GALNT16 MRM1 RORA DMRT2 MAP3K14 CREBBP KLHL40 PPIP5K1 LDHD RBM38 ZNF41 MPND DDHD1 CPSF1 GET3 CTDSP2 AIMP2 ZNF205 PAN3 SPATA2L STX4 SMARCD3 DDX11 CD9 SH3PXD2B PC ALS2 RBM10 TMED1 KANSL1 MLX LY6G5C ANKS3 SNIP1 UQCRC1 DDX23 HSF1 HSDL1 CACNG1 NAMPT BIRC6 THBS2 EFEMP2 ALKBH5 GLT8D2 SAR1A FRMD4B RNF7 BRWD3 ARPC3 PRR16 ACHE SLC22A5 IKBKG NRBF2 MAP4 HPS4 CEP19 ZC3H6 TOMM40L CD151 CARHSP1 COL4A2 MCAM CLIC5 EEF2K MEF2A HSP90B1 SPR KCNA5 MYOD1 PLK2 NEURL1 CIRSR ARPP21 PTRH2 WSB2 RRP7A SSU72 ZNF280B DUSP7 SOX11 MSMO1 ADAMTS15 AGAP1 MVP GGA1 HES2 VASN RSRC2 SCAMP2 SOBP RB1CC1 SNCG RPS6KC1 ADGRL2 CYB5R3 FBXO32 ABHD15 PSEN2 LMNA LAMP1 ANKRD42 CHRNB1 PARP1 ANGPTL1 FZD4 GBF1 KAT6B FLOT2 SOD2 CCDC9 SRSF9 BTBD2 ELAC1 SON PSMD4 MARCKS LMTK2 CIDEA AFDN CSRP3 ZFYVE28 CIB1 DAZAP1 SVIL TRABD KIAA0040 KCNA7 FRZB PECAM1 ANKRD2 DNAJC21 OGFOD3 COL5A2 FILIP1 MDK SAMD4A GSE1 POSTN CTNS FOXO4 TAF4 NUDT4 KLHL29 RNPEPL1 CTF1 HDAC3 HSPB7 GPA33 POFUT4 SELPLG RTF1 FN3KRP ELOVL6 ANKRD40 CCSER2 CACTIN PER3 HECTD1 CAV2 PPP2R1A SHE DYNLL1 DACT3 BCDIN3D RILPL2 NR2F2 NCK2 GLUD1 MEMO1 GSTK1 PRPF19 PTGIS CAMKK1 FBXL20 WFIKKN2 TIMM50 SLC38A3 DCAF7 SLC25A29 CCNYL1 UBQLN4 RAB11FIP3 PKDCC ARID5A GORASP2 AQP7 MAN2A2 LARP4 EHD1 UBR5 CAPN5 ZMYND8 SBF1 TMEM59 ARHGEF15 MIEN1 FOS MEF2C DESI2 NARS2 ARPC5L ZNF609 PANX2 PDCD5 P3H4 EXTL1 CIC TMEM131 ZIC3 TRIM26 IFITM1 ST8SIA2 TXLNB APCDD1 CZIB CRKL RHBDF2 MRPL9 SEMA6D CA14 ZC3H14 ZNHIT3 TUFM LMF1 PPP6R2 PIP4K2A PPIG PARD6G CHD2 ENSA CXCL12 BCL2 AATF GRIPAP1 MYH7B CYP2U1 CCDC102A IL17D TBX3 ITFG2 ELOB CHST13 PHC1 AXIN1 PLEKHA8 BCAS2 NKAIN1 FAM217B MEOX1 TOLLIP FASTK DLL4 HOMER3 TENM3

Column: 12864_2017_3719_MOESM9_ESM.xls-Book5_Specific_genes_RC_vs_LD-Unnamed_7
Caption: (BSMGs). Between WB and LD, 2,155 and 1,843 specific peaks were found, representing 2,846 (1,452/1,3**9**)  data 7. Different peaks related methylated genes among three breeds. (XLS 1836 kb)
Genes (385): RADIL CACNG1 ELOB EHD2 ANKRD49 STRBP PLEKHH3 CIB1 SUN2 C1orf115 LGR4 PPP1R3B CHTOP PPP1R3F ACLY CCN2 NARF GNB1L PDAP1 TMEM59 SIAH2 GNPTG NUAK1 MTDH RAD23B CSPP1 PTCH1 MDH2 CLTC TNS1 CCDC8 GORASP2 STRIP2 GOLIM4 GLUD1 ESRRA PCOLCE FBXO30 MRPL17 SF3A3 CYSTM1 PKM TRARG1 FOLR2 SCN2A TMEM243 USP2 RABAC1 PVALB NR1H2 HCFC1R1 RPL21 HSF4 THBS1 CNN3 STK25 PEBP4 MRPL55 CLK2 CSGALNACT1 SNAPIN PODXL SFRP2 GGNBP2 DTX1 PER1 PTTG1IP SLC35F5 MED9 NAMPT ARPC3 PSMD13 CEACAM16 OAF FASTK DMRT2 TIMM8A GSTK1 RNF111 FOLR1 ANKRD40 SAE1 VKORC1L1 CA3 POPDC3 USP28 PRMT1 CRLS1 PARK7 KDM8 FH TRIM26 GRB2 BRD4 CTSZ ZRANB1 PLIN4 ILF3 KIAA1143 TRIP12 IRX3 ALKBH7 COPS9 DYNLL2 IL6ST GPS2 S100A16 ZCCHC9 SH3BP5L SLC35E4 NFATC1 RAB1B ATP1B4 ZFAND2B SFRP5 AOC3 CLDN12 B3GAT3 ATF3 BRPF1 PKD1 GALNT15 C19orf53 KLHDC2 RGCC DCHS1 CDC26 PALLD PRPF31 DDX17 CSRP1 SPSB4 RBM45 ST3GAL1 TBCB MAP1LC3B FUNDC1 SNUPN CD248 PRKAR1A MYO18A RILPL2 EGFL7 NEK7 TNIP1 GPT FASN PDCL3 FZD4 SFRP1 ADNP DOHH NDUFA10 SCAMP2 PRPSAP1 MAPKAPK2 LRRC24 EMC6 WIPI2 GHITM GSE1 MAP6 ANPEP ZNF706 CAPN1 GBF1 TNC SOD2 ZBTB47 ZNF672 HSF2BP MRPS25 GCHFR VASH2 HPS4 PIM1 CTNNB1 HSD17B12 SLC25A29 IMPA2 HMOX2 CLIC5 MAN1A1 LRRC20 RALBP1 HTATIP2 CD9 HOXD9 TBX3 PLK2 TSPO PLA2G12A LAMP1 ACOT6 TCEAL2 EDNRB SNX27 HOXA5 CCNG2 PHF23 GET3 THOP1 AEBP1 ELOVL6 TOMM22 MDK DNAJC21 RPL31 SHOC2 RETSAT ATF5 POLE3 WDR45 SAP18 ATP5MC1 NUDT4 LTBR ECHS1 MRPL9 SLC25A20 ID1 FBH1 NFIL3 DESI2 BIN1 ITGB1BP1 LENG8 PTGES3 TBC1D14 MIEN1 ACTC1 ABHD13 AIFM1 TSPYL2 PTPN21 SDR16C5 TKT HSPB7 ACBD6 FOS PPAN DCAF7 AFF4 CZIB EIF4E CRKL POLK GMPR2 MAP3K3 GATAD2B MAN2A2 DEK SBK1 HDGF C11orf68 IKBIP DYNLRB1 PPP1CC SLC16A3 STX11 PCYOX1 OXSM SNCG YKT6 BRWD3 ACTR2 NELFCD HNRNPF BGN CCDC47 FBLN2 PRKAG3 NDUFA8 RTP3 AVPI1 NPTN ZFAND6 PSMG1 PGRMC1 ZEB2 SNRPD3 BCAS2 DNAJB9 PRPF19 GCLM LITAF B3GNT3 CRISPLD2 MYOD1 BAG3 RNF128 PAK1 CD151 SRP68 PNPLA2 MFGE8 BLOC1S1 PVR KCNK13 ECHDC3 EFNB2 PDCD5 BRMS1L MRFAP1 WDR13 SRSF1 HSPBAP1 MACROH2A1 ARL1 TMED5 UCP3 UBE3A HR PLIN1 POLR3D SCAF4 NUP153 CBX1 ZNF697 TIPARP CCNYL1 AIP TUBB4B SOX17 WDR33 SGCA ATXN7 H3-3B KIF1C SRSF9 MEMO1 PREB ANXA11 MAP3K14 AMOT ARF1 RDX ACSS2 NTN4 BMP6 RYR1 MACROD1 TBCD PET100 AK1 SPR ENSA ANGPTL4 CHST7 COX6A2 STX4 LTA4H TAMALIN DDRGK1 WSB2 POLR2F HK2 RNF7 GNAS PPARD NQO1 ACADS CD63 MARCKS CXCL12 RCN2 RHOC PLAAT3 ZC3H14 KIAA1614 BCKDK ACSM5 RHOBTB3 PSMA7 SLC38A3 DGAT1 AUP1 EHD1 BCAM TSG101 MAP2K2 MLXIPL AGPAT1 SPAG7 DARS1

Column: 12864_2017_3719_MOESM9_ESM.xls-Book5_Specific_genes_RC_vs_LD-Unnamed_8
Caption: (BSMGs). Between WB and LD, 2,155 and 1,843 specific peaks were found, representing 2,846 (1,452/1,3**9**)  data 7. Different peaks related methylated genes among three breeds. (XLS 1836 kb)
Genes (278): CHTOP ME3 RPN1 MBP HBEGF BSCL2 MLXIPL CNOT3 EFHD2 TBKBP1 KLHL15 ID1 MCAM SLC2A4 OGDH IAH1 PRICKLE3 WFIKKN2 AQP7 LAMTOR2 RHBDF2 BUD13 RPL13 SGCA SFRP5 PRADC1 PPARG SH2B1 GPS2 TGFB1 RALY TMEM117 YWHAG CD151 TRIM24 DRAP1 CALCRL SH2D3C GPT PRRT2 AGT FNDC5 AFAP1L1 MTRFR OGFOD3 RDX ZDHHC5 BTBD2 AGTR1 ZFYVE19 IL6ST TTLL1 SLIT2 ZBTB48 HDLBP HOMER2 TALDO1 NEURL2 PABPN1 COL14A1 TKT LRATD2 CFD MLH1 CNKSR1 BBLN PSEN2 RILPL2 MGMT GALNT11 IGFN1 AOC3 NFKBIB KY PPP2R1A PER1 QTGAL EDF1 SLC7A8 PRPSAP1 MGLL SPSB4 SMARCD3 OGFOD1 PIM3 IKBKG NRP1 FAM78A TUBB4B SLC15A4 STOML1 SCN2A SRPK2 COL4A2 HADHA CES1 ATRN ARPC5L SAP130 ZKSCAN1 SPI1 C1QTNF7 NCSTN ADPRHL1 FUNDC2 SLC1A5 TMEM53 DYNLL1 HSF4 RTL5 PYCR1 CTSH LMAN2L TSPO PELI3 RAMP1 MX1 NR1H2 PECAM1 ZDHHC8 GBF1 LARP4 RBBP6 ARRB1 VPS28 TGFBR3 VPS11 PODN SLC16A1 P3H4 HCFC1R1 TMEM101 CZIB LBX1 RAP2C GPA33 RBM17 TMEM44 AAR2 LSS CLDN12 DEGS1 FBXO32 MEOX1 BCL7C FAAP100 ZFAND2A VEGFB NOP16 LMF1 GAS6 HOGA1 MLX HINT2 CD248 NUB1 LRRC42 SYNJ2BP SNUPN LIPE MRPS28 MAGIX TIMM50 ARV1 CIB2 BGN FAM20A OXTR EMC6 PKD2 AIDA CD34 MAVS DHPS PAMR1 TMEM129 MGME1 MED27 SLC39A14 POMGNT1 FKBP8 RBM38 HSPB7 VPS51 SLC16A3 MTHFSD PLIN1 CHST7 KDR PKIG VIPR2 S100B RIC8A ILF2 PDE6D EIF6 PSMD4 DDRGK1 LGI4 C1orf115 EVA1C PLD2 PRCC SMC1A ARHGEF15 GMPR MRFAP1 DPP8 RNF157 ISCA1 WDTC1 EPHA2 PSME3 SBK1 TRMT2A TCEANC SETMAR COL5A3 ARMC6 LAYN MRC2 NUDT14 ICOSLG TXN2 ALDOC SLC25A36 ITGA3 ELOVL5 PDE7B RAE1 GCK BCAM GSTZ1 MXRA8 CUL4A ARFIP2 EXOC7 TRARG1 SMTNL2 ACADS RFLNA CAMK2G B4GALNT1 COQ8A FGF18 POU2AF3 BRPF1 RBM22 CACNB3 PLAUR CUL9 ACE2 SPAG7 CRTC1 RUNX1 SNTB2 ECSIT LRRC14 IGFBP6 SUMO3 AGPAT1 NHERF2 HES1 HK1 S1PR2 SLC60A2 GALNT16 PARP6 CREB3 ANKS3 TST KCNH2 TWIST2 USP2 FN3KRP RDH16 NME2 BRD2

Column: 12864_2017_3719_MOESM9_ESM.xls-Book6_Dynamic_genes_RC_vs_LD-Unnamed_4
Caption: (BSMGs). Between WB and LD, 2,155 and 1,843 specific peaks were found, representing 2,846 (1,452/1,3**9**)  data 7. Different peaks related methylated genes among three breeds. (XLS 1836 kb)
Genes (14): EHD2 PJA1 TSKU LIPE G0S2 ADPRHL1 PLXNB1 ARMCX6 SCD SCN4B CCDC6 ATOH8 HSPH1 E2F6

Column: 12864_2017_3719_MOESM9_ESM.xls-Book6_Dynamic_genes_RC_vs_LD-Unnamed_5
Caption: (BSMGs). Between WB and LD, 2,155 and 1,843 specific peaks were found, representing 2,846 (1,452/1,3**9**)  data 7. Different peaks related methylated genes among three breeds. (XLS 1836 kb)
Genes (36): PLEKHG3 PRRX2 PCBD1 CLMP PDE7B UCP3 FAT1 PLEKHH3 FBXO32 CPXM2 KLHL25 RNF122 THBS1 CD248 OLFML1 HSPBAP1 HK2 G0S2 SH3BP2 LIMK2 SOCS3 LRP3 AVEN BCL9L CORO2B RGS1 PLK2 LIPE PXDC1 TSKU SLC25A29 ICOSLG TBX3 PTX3 BEST3 ST3GAL1

Column: 12864_2017_3719_MOESM9_ESM.xls-Book6_Dynamic_genes_RC_vs_LD-Unnamed_6
Caption: (BSMGs). Between WB and LD, 2,155 and 1,843 specific peaks were found, representing 2,846 (1,452/1,3**9**)  data 7. Different peaks related methylated genes among three breeds. (XLS 1836 kb)
Genes (59): G0S2 BCL9L EHD2 MYH7B HSPH1 TSKU PXDC1 OLFML1 PLEKHH3 SH3BP2 ATOH8 LRP3 FMOD LIMK2 CPXM2 FBXO32 TCAF1 MRTFA CCDC6 PPARGC1A CORO2B ADPRHL1 MN1 PLIN1 BEST3 RGS1 ICOSLG RNF122 PGD SLC25A29 NTN4 COL6A3 FAT1 PTX3 CLMP ST3GAL1 PCBD1 PLK2 HK2 SCN4B TBX3 THBS1 CD248 SOCS3 PRRX2 HSPBAP1 ARMCX6 PLEKHG3 UCP3 RTP3 SCD LIPE PDE7B AVEN E2F6 PLXNB1 RGS3 DHRS3 ALPK2

Column: 12864_2017_3719_MOESM9_ESM.xls-Book6_Dynamic_genes_RC_vs_LD-Unnamed_7
Caption: (BSMGs). Between WB and LD, 2,155 and 1,843 specific peaks were found, representing 2,846 (1,452/1,3**9**)  data 7. Different peaks related methylated genes among three breeds. (XLS 1836 kb)
Genes (11): EHD2 HLCS LIPE ARMCX6 SCD SCN4B E2F6 HSPH1 ATOH8 CCDC6 G0S2

Column: 12864_2017_3719_MOESM9_ESM.xls-Book6_Dynamic_genes_RC_vs_LD-Unnamed_8
Caption: (BSMGs). Between WB and LD, 2,155 and 1,843 specific peaks were found, representing 2,846 (1,452/1,3**9**)  data 7. Different peaks related methylated genes among three breeds. (XLS 1836 kb)
Genes (18): LIPE RGS1 CD248 THBS1 FBXO32 G0S2 PCBD1 LIMK2 PLK2 LRP3 PRRX2 SH3BP2 GAREM1 RNF122 SLC25A29 PTX3 HK2 UCP3

Column: 12864_2017_3719_MOESM4_ESM.xls-common_peaks_related_genes-Unnamed_4
Caption: peaks representing 1,615 expressed genes in the two tissues (Fig. 1a and Additional file **4**)  data 2. Common m6A peaks in both muscle and adipose tissues, related genes and GO enrichment. (XLS 1971 kb)
Genes (245): HNRNPUL1 NDUFB8 FOXN3 FOXO3 ARMCX3 SFT2D3 TIMM29 TENT5C SMARCD3 CHMP4B ACTN4 QRICH1 IRS1 SAP30L ZFYVE1 NR3C1 FKBP8 SMAD7 SERTAD3 PPP2R5A ZBTB11 CCDC124 NR2F2 SERTAD1 AMOT BACE1 ZNF316 ZNF22 H1-3 BRD3 PABPN1 CCDC102A DNAJB1 ARF6 NOM1 EMILIN1 CXXC5 UPF2 CSNK1G2 CCDC85B CD93 POP7 ZNHIT6 PLEKHF1 THBD SLAIN2 RAB35 IER2 HMGN4 ADO ZNF609 ATOH8 DLG5 PI4KB IRF2BP1 ZBTB7B ARK2N CDC42EP2 RASA1 CCDC80 TNRC18 RRBP1 NR2F6 SART1 MMP2 PPP1R9B C1orf74 ARL6IP4 CLEC14A SMAD6 PSME3 DACT1 SPCS2 WDR24 MTF1 BTG2 TRAPPC12 PPP1CA NMT1 PAGR1 APBB1 TGFBRAP1 LEMD2 TMEM115 ANGPTL2 H2AX SFSWAP FAM50A EP300 CDK12 ZBTB47 TUT7 CDC42EP4 HOXA5 SMIM15 JUNB RBBP6 PJA1 TNRC6C MAP3K11 PLXNB1 OTUD5 CAPNS1 ZRANB1 SMPD1 SH3BP5 ARAP3 KIF3C CLDN5 UBE2K CD248 DNAJC14 TBC1D10B ITPKC KLF13 NSD3 EHBP1L1 TPM1 GPANK1 KIAA2013 KLF15 SRRM2 VASN OGDH UQCC3 SHOC2 SPRY2 SAFB2 TCEAL2 PELO PLIN4 FOXO4 SPRY1 HSP90B1 SRP68 ST3GAL2 HCFC1 MYOC CHST15 CD14 HYAL2 SH2B1 G0S2 SERTAD2 SUPT5H AHDC1 FBXW4 TREX2 CEBPD PXDC1 TRIM44 PSMD2 ZNF830 SOD3 HNRNPAB FAM43A MARVELD1 MGAT1 ARIH2 SPAG7 LIG3 MYLIP DHX34 TSC22D1 CLU RHOB MBP ZBTB16 LRRC8A KLF4 MOB3C TOR1AIP1 BORCS6 UTP3 C11orf68 GFOD1 TMUB2 WNK1 GPRC5B UBE2H ADAMTS1 DEPP1 HEXIM1 ZBTB7A SH3D19 MPHOSPH8 SNRNP35 ARL4A MRPL36 AEBP2 RTL6 CITED2 HNRNPU BAHD1 NRDC PPM1B RUSC2 MAGEF1 LAMC1 ZNF768 AHNAK SART3 C5orf24 TST PPP1R15A NSMCE3 CEBPG LAMB2 CCDC8 TRIM8 VEGFA SCO2 ARMCX6 PURA ZBTB10 PGRMC2 IER3 SRF TMA7 RARA ZNF239 MAP3K10 MGAT2 DCUN1D3 GADD45G IL18BP WDR26 CREBZF METAP2 TRMT2A BRMS1 EGLN2 DEK MYO18A MAN1C1 MSL1 CHST14 ZNF839 FKRP RILPL1 ZBTB18 CDC42EP1 SDHAF1 KLF9 BRD2

Column: 12864_2017_3719_MOESM4_ESM.xls-common_peaks_related_genes-Unnamed_5
Genes (729): SEMA3F SZRD1 SEMA6A NIPBL NUP62 TRIM26 LRP3 FZR1 MTMR1 ZDHHC14 TAL1 KBTBD2 SPPL3 FTSJ3 NFKBIL1 PLCG1 CCDC102A FOXN3 ARHGAP25 PCSK7 SNRNP35 BHLHE41 CTU1 JADE2 PPP1R3D C12orf43 RASSF10 AUTS2 ZFP64 PLEKHO1 EMILIN3 VPS26C MARVELD1 CIAO3 BMP4 ZNF71 ZNF398 HPS6 LTBR CSK SLC25A28 C11orf68 PCDH12 ZNF362 ZNF281 YAP1 TMEM204 ALG12 LIMA1 TBC1D9B CCDC149 RTL6 ADAMTS15 P3H1 SRSF4 RNF145 ZBTB7A EMSY ARL16 SPRY2 ULK1 CCM2 PBXIP1 EMILIN1 EGFLAM UBE2Q1 KIRREL1 SLC25A34 NUAK1 ARHGAP21 LLPH LUC7L P3H3 GFOD1 SLC35F6 SCARA3 TTC19 ANKRD28 NARF OSBP ADGRL2 ERP29 WRNIP1 ZNF202 FBXW7 ACIN1 FOXO1 ST6GALNAC2 DAB2IP FKRP GALNT1 TRAF6 ZBTB47 POP7 CHERP PLEKHG3 CAMSAP2 LRRC8A RAPH1 ST3GAL2 SLC66A1 KLHL29 RIPOR3 RSF1 ESS2 CLEC14A DUSP10 TOE1 TTYH3 ZNF787 UROD KIF1C ATP8B2 TBC1D16 FHIP2B FBXO42 RCSD1 WBP1L LETM1 RALGDS CD83 ERG ORAI1 INKA1 PLXND1 OLFML2B RRP15 GADD45B POLR3E SCO1 BRWD3 TEN1 FOXO3 ZBTB43 WTAP GAS2L1 WDR45 UQCC3 GJA4 WDR4 PPP1R16A UBALD1 GPAT4 MAML1 LARP1 STK35 UTP3 MRPL16 TIAM2 CREBZF KMT2D TMX4 SCAF4 FAM53B CDCA4 IER3 LARP4B KMT2A ATP9A IL4R SCARA5 CEBPD RREB1 PTH1R ACVR2A UBP1 IP6K1 HEXIM1 ULK2 TMEM80 RABL6 PTX3 KHNYN IL10RA ISG15 CLEC3B GATA2 CHST12 CCDC85B MBD3 CYB561D1 FBXO32 TBL1Y CTBP2 SMO DDX31 HLX PINX1 HOXD8 TBCC PRMT9 MAP3K11 GAS7 CORO2B DAAM2 WDFY1 IQCC TBC1D1 SH3PXD2A ADRB2 EHD4 NOTCH4 DCUN1D3 LIN54 NSD1 PLOD1 HIVEP2 PHETA1 ZNF366 ECHDC3 DOK1 PPAN POMGNT2 MECP2 RIC1 ZBTB18 NAT10 ABI3 GLYR1 TGFBRAP1 PDE4B PLAT ADO MEX3D GIMAP4 MRTFA AMBRA1 PPP1R3B PEAK1 PDZRN3 PTPN1 GIMAP6 KSR1 PEG3 USP10 MXD4 RGS3 TNFRSF1A ADNP SIN3B C1orf74 JAG1 RBFA BNIP1 METRNL IKBKG TMEM175 GLI4 NDUFS6 SLC43A2 TLNRD1 AGAP3 PELO THAP3 TADA2B C7orf25 MED11 BICRAL TMUB2 ZNF205 ZDHHC3 THSD1 MAF1 CCNQ AFG3L2 LARP6 CWC22 TSKU TSLIG3A NIBAN1 ZBTB34 GNA12 LDB1 NTMT1 ANKRD39 FOXK1 DGKZ STX17 E4F1 IL17RC ICAM2 ETS2 NSMCE3 CDS2 TMEM186 DEDD2 MESD SCARF1 LYN RGL1 ACVR1 OLFM1 CNNM4 SOCS3 LMO2 FOXK2 ZRSR2 GPATCH4 PARS2 CCDC9B DDX21 ZNF598 KAT6B KCNB1 PURA NUBP2 TIMM29 PEX14 BORCS6 IRF2BPL TACC2 TMEM42 SLC38A10 C5orf24 RUSC2 URGCP DEPP1 TARBP2 BLOC1S4 BCAR1 B4GALT5 ZFTRAF1 FITM2 POFUT1 MAFB ZNF768 SPRED2 MRPL21 SLC41A3 ZSWIM6 TRIM21 RUNX1T1 ZNF524 CITED2 ASRGL1 TOR1B NISCH MRPS34 DNAJC18 DYRK2 KIAA0513 CFAP410 TOR1A CLIC5 SP1 EIF4G1 IRS1 CDR2L ZNHIT2 ATF5 CAMSAP1 ZNF438 STX16 SMUG1 CYREN MGAT2 POLE3 MRPL14 TMEM185A ENG IER2 EXOSC4 PAGR1 ADPGK ZNF703 ANKH A4GALT ARF6 NKAPD1 TOR1AIP1 GUCD1 TCEAL2 TRAPPC12 GAB2 NSD2 ITGA5 RNF19B NR2F1 G0S2 C19orf47 NOSIP SERTAD1 AGAP1 B4GALT1 AP5S1 JUNB SYDE1 MAFK TAB1 MED1 RAB35 C1QTNF2 ABCF3 ING2 RBM15B RBPJ TMEM200B SAP30BP MRM3 RBM38 TAF5L POLR1G RNF26 ABL1 RND3 BHLHE40 MTSS2 GLIS2 KLF13 SIX2 ZGPAT CDC42BPA ZNF276 CPTP RGMA ANKRD40 CDC42EP2 GPER1 ASXL2 EXT2 FJX1 DEF8 ANAPC7 GGA3 ELOA SIRT7 ANGPTL4 ZHX2 ARHGEF3 PYM1 OGFRL1 MAP1B EXOSC6 ARID1B CD14 CPXM1 TENT5B PLEKHF1 SFT2D3 DDX42 LRRC32 PNN FAM171A1 HMGN4 SOBP FAM20B TAPT1 TTC28 FAM43A FURIN POGZ RIPK1 NRP1 PTPRCAP ZNF526 CREB1 WDR91 OTUD7B UBE3B SETD5 PRRX2 BTBD7 PPP6R2 GFOD2 SMIM15 PITPNM2 MEOX2 CBARP THBD SLC35E1 CHPF PPP1R3G HOXA6 TRADD EFNA1 NPLOC4 ASB6 ANKRD27 DLL4 TREX2 CEBPG FUT8 SERTAD2 NSRP1 PCNX3 SAP30L INSYN1 HTATSF1 RARA ADM WDR26 IKBKB PODXL SIN3A SNRNP70 DIPK1B H2AX KAT6A MAP3K3 POLR1B SEMA3G GADD45G LDLRAD4 FBXO31 VEGFA SLC35E2B RIT1 ALDH5A1 SMAD2 ABLIM1 YWHAG CTIF ZNF503 PGAP6 TRIM65 LRP6 TSHZ1 DOHH GATAD2A AP5Z1 ZC3H4 IRF2BP1 ICMT TRIM47 FBXL19 CD93 OLFML1 JADE1 UROS CD248 TGIF1 KCTD10 CNPY3 PLEKHH3 WDR55 TMA16 COX19 UVRAG TENT4B IFIT5 MUL1 HS6ST1 EHBP1L1 NUDT1 CHST14 N4BP1 MRPL54 COG4 KLF9 TESK1 ARHGAP6 CCDC9 AMOTL1 C2CD2 CDK13 REXO4 CCAR2 PITPNM1 RASA3 SSH1 ZDHHC12 ICAM1 KCNJ8 CHD7 ZNF282 TECPR2 FBXW2 ZNF576 SETX SCAF8 RETREG1 MED9 RIN3 PIK3CA DDX20 SIAH2 DIPK2B ADGRD1 CREBBP USP4 GPR146 ATXN7L3 RHOB SASH1 UBTD2 MRPL36 RRS1 H1-3 EBP EFNB2 CHTOP MEGF8 ICOSLG TENT5C ITPKC PLK2 ZBTB2 RNF157 FRMD4B MTHFR GIMAP1 SSU72 ING1 AP5B1 LIFR CHST3 PHF13 TCF15 CHMP6 ITGB1BP1 GMPPB ESRRA TFE3 EHD1 RNF4 IRGQ SART1 TAPBPL PER1 SLC25A37 INKA2 SOCS6 PMEPA1 ZBTB17 ZFTA RPRD2 RPS6KB1 MLXIP YJU2B NOL9 PPP1R26 GRK3 ARL4A GALNT2 DNAJC3 ANGPT2 RPUSD1 HDAC4 TRAK1 SERTAD3 TRIM8 PPP1R3E RAPGEF1 KLF7 BCL2L13 SDHAF1 NIBAN2 ADAMTS5 KCNQ4 CLDN5 SECISBP2L CRAMP1 PRDM4 GCC1 EVI5L PLEKHO2 PEAR1 SRF CYB5D2 DEAF1 RABGEF1 N4BP3 NEU1 ZNF174 PIAS4 OLFML2A KDM5C ZBTB22 ARHGAP35 C1orf174 ADGRA3 SOD3 CHMP1A CBX4 CHD2 NET1 SH3BP2 ATG2A NEK9 ZNF830 NAT9 NXN ASB8 IGFBP5 RNF121 MICAL3 MSANTD4 ERBB2 SH2B3 EN1 SLC16A5 IL17RA MRTO4 AHDC1 GPR153 PPP1R15A MGAT1 TRIM68 WIPI2 UBE2O CALHM2 MAGI1 GADD45GIP1 BICRA CDC42EP4 TOR4A CD40 OTUD4 BPNT2 NSUN2 HOXD4 PAF1 SUPV3L1 TSR3 TBC1D10B NOB1 SPRY1 TMEM8B CKAP4 ISCA1 ETV3 HAUS5 B4GALT7 PRPF38B MCAT CHD9 NHERF2 ZNF496 SNRK
